Paper: PMC10216355
Source: Rummagene, which extracts columns of genes from supplementary tables. Genes are given as human symbols even where the study used another organism, and not in the table's order.

Column: cancers-15-02701.pdf-1-Gene_Symbol
Genes (10): CDCA3, COL7A1, CRB3, CYFIP2, RGS17, SLC16A12, SORBS2, SOWAHB, TMT1A, TROAP
